Paper: PMC7162619
Gene lists read by software from the paper's tables and supplementary files (Rummagene). Names were converted to human gene symbols, whatever the organism studied; row order is not kept.

Column: ofaa099_suppl_supplementary_tables.docx-1-Unnamed_0; ofaa099_suppl_supplementary_tables.docx-3-Unnamed_0
Caption: Biomarker concentrations by quartile are shown in **Supplementary Table 1**  Click here for additional data file
Genes (13): CCL11, CCL13, CCL17, CCL2, CCL4, CRP, CXCL10, CXCL13, IL10, IL2, IL6, IL6ST, TNFSF13B
